Paper: PMC7867078
Source: Rummagene, which extracts columns of genes from supplementary tables. Genes are given as human symbols even where the study used another organism, and not in the table's order.

Column: cancers-13-00543.nxml--Unnamed_0
Caption: trend between miRNAs, target genes, and protein interactors after MC3324 treatment, as shown in **Table 1**  Correlative trends between miRNAs, target genes, and ERα and LSD1 protein interactors in MCF-7 cells after MC3324 treatmentER_3324 DOWN PROTEIN INTERACTORSENAHSTRBPTBC1D9USP32PKP4OSBPL8TBL1XR1LSD1_3324 DOWN PROTEIN INTERACTORSCCDC6DCLK1TANC2TBC1D1ER_3324 UP PROTEIN INTERACTORSRSBN1ARHGAP17LSD1_3324 UP PROTEIN INTERACTORSMYH10NAP1L1TFRC
Genes (16): ARHGAP17 CCDC6 DCLK1 ENAH MYH10 NAP1L1 OSBPL8 PKP4 RSBN1 STRBP TANC2 TBC1D1 TBC1D9 TBL1XR1 TFRC USP32
